Paper: PMC5985943
Source: Rummagene, which extracts columns of genes from supplementary tables. Genes are given as human symbols even where the study used another organism, and not in the table's order.

Column: emss-76895.nxml--Nearest_gene
Caption: autosomal genomic regions (Supplementary Fig. 4, Supplementary Table 2), of which 68 are novel (**Table 1**)  List of novel SNPs most significantly associated with IOP or POAG in our study. Results are presented for the IOP GWAS meta-analysis (UK Biobank, IGGC and EPIC-Norfolk; n=139,555) and for the association with POAG in the NEIGHBORHOOD study (3,853 cases and 33,480 controls). All IOP association P-values are genome-wide significant (P<5x10-8) and in bold if not previously reported as associated with IOP. POAG association P-values are in bold if novel and significant at a Bonferroni-corrected threshold of P<4.2x10-4. A full list of all genome-wide significant loci from the IOP GWAS is given in Supplementary Table 2 (including 68 novel loci) and their associations with POAG in NEIGHBORHOOD are shown in full in Supplementary Table 9ORRSPO1KBTBD8, LRIG1DGKGANKHEXOC2PKHD1PDE7BCTTNBP2FBXO32LMX1BME3ETS1VPS13CCDH11FANCA
Genes (14): ETS1, CDH11, ANKH, LMX1B, DGKG, FBXO32, ME3, EXOC2, VPS13C, FANCA, PKHD1, CTTNBP2, PDE7B, RSPO1
